Gene lists read by software from the paper's tables and supplementary files (Rummagene). Names were converted to human gene symbols, whatever the organism studied; row order is not kept.

Genes (16): SDHC, COX4I1, COX5A, NFKB1, PRKAG2, RXRA, SDHB, IL1B, SDHA, UQCRC2, COX8A, PRKAG3, PRKAA1, PRKAG1, PIK3CA, PIK3R1
Column: Table_5.XLSX-Sheet1-Unnamed_1
Caption: which may progress to irreversible cirrhosis and hepatocellular carcinoma (55, 56). As shown in **Supplementary Table 5**  Click here for additional data file

Genes (133): CYP2C9, ODC1, PRKAG3, PRKCA, CCL5, COMT, NR1H4, PPARG, CDK6, COX5A, ESR2, PDE5A, DHFR, ATP5F1B, TOP1, TUBB, MPO, SDHB, PLA2G1B, ACE, PTGIR, EGF, ANXA5, TACR1, ACTA1, EDNRA, HMOX1, PRKCD, OPRL1, OPRM1, CXCR1, PTGS1, EGLN1, CYP3A4, HDAC2, BCL2L1, SERPINE1, GNAS, SDHC, IL1B, PRKAG1, LYZ, MT-CO1, CYP19A1, PLK1, POMC, ESR1, BDKRB2, AR, PTGS2, SYK, MB, GAPDHS, PVALB, NCOA2, HGF, NQO1, OPRK1, ANXA1, NOS2, GSR, MAPK1, RHO, HK1, FGB, ADRA2A, SRC, CTSB, SULT2A1, MT-CYB, PTGER3, ALOX5, ADRA1D, CBS, CYP1A1, PLAT, PRKACA, HSPA5, RXRA, APP, ALB, NT5E, CFTR, F2, DRD2, HIF1A, NCOA1, NFKB2, CA9, FGF2, COX8A, GABRB2, ADRB2, LEPR, ADORA1, TP53, TOP2A, SERPINA1, OPRD1, CYP2B6, NR3C1, MTOR, MT-CO3, VDR, NFKB1, DRD4, PGM1, COX4I1, FGG, HMGCR, PRKAA1, MT-CO2, PRKCB, PRKAG2, SERPINC1, CASP3, UQCRC2, ITGB2, NOS1, FGA, PIK3CA, ABCB1, ORM1, ACHE, ADCY2, HSD3B1, NFKBIA, ADCY5, MME, GABRB1, PIK3R1, P2RY12, SDHA
Column: Table_4.XLSX-Sheet1-Table_S4_Topological_parameters_of_major_hubs
Caption: 12 hubs were both associated with PRA and HP. The details were listed in **Supplementary Table 4**  Click here for additional data file

Genes (369): RPS6KA3, PIK3R1, MT-CYB, MTOR, P3H1, GRIK1, GABRE, SDHA, ACACB, GABRA6, MPL, PLA2G1B, MAT1A, CERS2, ADH1C, PTGR1, POLB, MAT2A, AMY1A, GABRB3, HAO1, HCK, MBL2, VKORC1, PLAT, P4HTM, NR3C1, GABRG3, CASP1, YWHAE, PRKCD, CA14, CES1, UQCRQ, SERPINA1, NCOA2, PRKAG3, COX5B, ADRA1D, FECH, GSR, P3H2, FGA, NFKB2, LYZ, PRKCB, PRDX5, IMPDH2, P4HA1, CD1D, PRKAB1, PVALB, PTGFR, RAB9A, HBB, NQO2, LCT, CFTR, PLA2G2E, LGALS1, CA6, ADCY5, MAN1B1, BDKRB2, SKP1, SLC12A4, RPL3, UQCRB, UQCRFS1, SMARCA5, MT-CO1, ANPEP, CA4, IFNAR1, DRD5, GABRQ, ADRB1, EGLN2, ADRB2, HIF1AN, OGFOD1, ATP1A1, SCN1A, ATP6AP1, ATP5F1A, CA2, PIK3CA, PRKAB2, PTGIR, IKBKB, GLRA2, SLC5A2, GABRA5, PLK1, GABRA4, ADCY2, ADORA2A, GABRG2, DRD3, BCL2, PTGS1, PRKAA1, HSD3B2, GBA1, GABRB1, HSD17B1, CASK, BCL2L1, COX7A1, RARG, AKR1C3, RHO, ANXA5, CTSL, SLC6A2, BBOX1, HSPA5, HSD11B1, CYP2C9, CRYZ, ATOX1, GCK, TUBB, ITGAL, HCAR3, AMY2B, AS3MT, ACSL4, PTGER4, PRKAG2, APP, GABRR1, METAP2, ABO, PGLYRP3, AMD1, CYP1A1, GBE1, LEPR, AMY2A, ALKBH3, GNPDA1, THBD, CYP2B6, RNASE1, CASP3, IARS1, FGB, CYP19A1, OGFOD2, CSNK2A1, SLC12A1, FGF2, PRKAG1, GABRA3, CHD1, ORM2, PRKAA2, MPO, PPP1CC, AP1B1, ACHE, F2, CA1, ALOX5, MT-CO2, ADRA1A, HMOX1, GLRA3, SLCO1B1, PDE4A, SLCO2B1, PPARG, NR3C2, HIBCH, NR0B1, ADRA2A, ABCB1, LTF, CLCN2, NFKBIA, CA9, CDA, ESR1, SLC12A2, TUBA4A, COX7B, PLOD3, TGM3, P2RY12, COX5A, NNMT, SLC47A1, FHIT, NFKB1, NT5E, PPARD, COX6B1, GABRA2, TP53, GABRA1, KCNMA1, GABRD, UQCRC2, HCAR2, ALB, GABRB2, ADRB3, HSD3B1, UQCRH, CXCR1, DDX6, APCS, EDNRA, OPRK1, GNMT, FABP6, COX4I1, MB, SQLE, MT-CO3, TOP1, MME, TACR1, SLC12A5, FGG, OPRD1, RXRA, ATP6V1C1, KCNH2, SOAT2, ACTA1, DRD2, NCOA1, CTSB, HGF, POMC, ATP5F1C, COX6C, SDHD, ACE, COX7C, QPRT, SOAT1, DHFR, HMOX2, CASP7, SDHC, PTGER3, B3GAT1, ALDH2, GABRP, SERAC1, PRKCA, PLOD2, ITGB2, ZMYND8, ESRRA, NOS1, ACYP2, IFNAR2, PTGS2, OPRL1, IMPDH1, SERPINC1, TREM1, SDHB, SYK, LCN2, LGALS7, AKR1C1, GLO1, SSTR5, PGM1, VDR, PIM1, EGLN1, PTK2B, PGAM2, TOP2A, EGLN3, NR1H4, CYC1, COMT, CTBP1, COX8A, PDE4C, SERPINE1, CYP1B1, HK1, NCOA5, FGF1, MAPK1, ADRA1B, GPBAR1, TK2, ESR2, CPA1, PIK3CG, OPRM1, BCS1L, UQCR10, HDAC2, SLC29A1, NQO1, CCKAR, CYP2C8, HSD17B11, PTGER1, MTTP, POLG, AR, HBA1, DGUOK, IL1B, CEL, GGACT, ADRA2B, PDE4D, PRKACA, CYP3A4, FKBP1A, PAH, ETFDH, ADORA1, DAO, NUDT9, ODC1, GPHN, CYTH2, P3H3, FAM111A, LRP2, TPO, NCAN, CHUK, F10, PDE4B, PYGL, TOP2B, GABRG1, SLC23A1, EGF, HIF1A, ARF1, DBH, SLC25A4, ORM1, LARS1, ADRA2C, SRC, DRD1, COX6A2, IFNB1, SSTR2, HMGCR, ANXA1, PDE5A, CDK6, NOS2, GAPDHS, TRIM13, SLCO1B3, ATP5F1B, CTRB1, CBS, CCL5, GNAS, AKR1C2
Column: Table_3.XLSX-Sheet1-Table_S3_Original_protein-protein_interactions_between_PRA_and_HP
Caption: nodes and 4,073 edges, ranked by the scores (>0.4), were included in the network (**Supplementary Table 3**)  Click here for additional data file

Genes (363): MBL2, MT-CO1, AMY2B, ITGAL, HMGCR, PGAM2, PLOD1, CTRB1, TUBA4A, POLG, TREM1, ALOX5, OPRK1, F2, CA7, P2RY12, HSD11B1, CA3, DHRS4L2, ORM1, CYP2C8, ESRRA, GABRB3, GSR, PTGS1, TRIM13, AMD1, BBOX1, CES1, ANPEP, ADRA1B, CDK6, CA9, HMOX1, PYGL, GPHN, DRD2, PRKCA, ACSL4, SCN1A, PGM1, HIF1AN, ITGB2, MAPK1, DAO, HS3ST3A1, RXRA, RORA, POMC, UQCRC2, SERPINC1, SLC29A1, SDHA, ESRRG, ATP1A1, MME, GABRA6, LEPR, ALKBH3, BCL2, SRC, OGFOD2, PFN1, SSTR5, TOP2A, AMY1A, FABP6, CLCN2, UQCRH, SYK, ODC1, CXCR1, CYP3A4, FGF4, LYZ, AKR1C2, PTGIS, PDE4C, ACACB, AKR1D1, BDKRB2, NCAN, TOP1, ATP5F1B, COX7B, PIK3CG, VKORC1, UQCRC1, CASP1, FGB, CEL, MPO, F10, FECH, CYTH2, GPBAR1, COX6C, COX8A, FKBP1A, MIF, GABRG2, PRKAG1, CD1D, DRD3, IFNB1, SMO, GABRB1, PIK3CA, UGT3A1, P3H2, PPARD, ATP6AP1, ATP5F1C, NR1H4, PHYH, IFNAR1, ABCB1, GBE1, COX7A1, PRKAB2, SCYL1, BCS1L, MTOR, ADRA2C, IKBKB, GABRA1, CFTR, CYP51A1, MAT1A, P4HA1, CYP2B6, ADRA1D, SLCO1B3, PVALB, DHFR, SLCO2B1, ADRB2, TPO, COX5B, CA2, KCNH2, PRDX5, ADCY5, AR, GABRG1, TACR1, ANXA5, RHO, HGF, ADRA2A, PRKAG3, PTGIR, EGLN1, LTF, GABRQ, PPARG, IMPDH2, M6PR, ATP5F1A, CTBP1, DGUOK, ACHE, SULT2A1, PRKAA1, FABP2, NQO1, NT5E, SDHB, PTGER4, MTTP, PLA2G1B, NR3C1, HCAR3, SLC47A1, NOS2, PDE5A, EDNRA, POLK, GBA1, PPP1CC, RIDA, LGALS7, PTGER2, DRD5, CASK, HBA1, GLTP, IL1B, RARG, IMPDH1, CYP2C9, SMARCA5, PIM1, TUBB, UQCRFS1, SIGLEC1, COX6A2, NR0B1, PMM2, CDIPT, CASP7, APP, NCOA2, SLC25A4, GABRR1, PLOD2, CA4, PAM, ARF1, SERPIND1, APCS, HSD3B1, ANKS6, TOP2B, SLC6A2, HSD3B2, SLCO1B1, IARS1, GABRE, HSD17B1, PGLYRP3, COMT, CHUK, PLOD3, AP1B1, GABRA4, GNAS, CA5A, UQCRB, PRKCD, PRKCB, BCL2L1, HK1, SLC5A2, FGF2, CCKAR, PDE4D, PTGS2, PRKAA2, YWHAE, SDHC, GABRA2, CA12, CPA1, NFKBIA, CBS, CDA, METAP2, DBH, ANXA1, SQLE, MB, POLB, GAPDHS, CYP19A1, ADRB3, MT-CO2, ADRA1A, ESR1, GABRD, P4HTM, NCOA1, SLC12A2, HBB, OPRM1, NUDT9, LGALS1, PTGER3, ORM2, CRYZ, PRKAB1, SERAC1, PDE4A, ADCY2, LCN2, MLNR, RPL3, ADORA2A, CASP3, LCT, CCL5, KCNMA1, METAP1, SOAT2, SERPINE1, TP53, LGALS2, PDE4B, NCOA5, ADORA1, PRKAG2, MT-CYB, GRIK1, FGG, ACTA1, SLC12A5, HDAC2, NFKB2, PTGFR, ATP6V1C1, NQO2, CTSL, UQCR10, PTGER1, NR3C2, PIK3R1, AKR1C3, GLRA2, IFNAR2, AKR1C1, MAN1B1, EGF, DRD1, HSPA5, SLC12A1, MAT2A, PTK2B, CTSB, PRKACA, CYC1, PLAT, TK2, ADRB1, LRP2, GABRA3, ACE, COX5A, MPL, CSNK2A1, GLRA3, UQCRQ, CERS2, SDHD, COX7C, RPS6KA3, PLK1, EGLN3, HSD17B11, OPRD1, COX6B1, SKP1, HCAR2, HIF1A, ESR2, OPRL1, PYGM, CYP1A1, HMOX2, AS3MT, GABRB2, GCK, P3H1, SSTR2, GABRA5, GNMT, DRD4, GABRP, NFKB1, HIBCH, MT-CO3, ALDH2, ALB, FGA
Column: Table_3.XLSX-Sheet1-Unnamed_1
Caption: nodes and 4,073 edges, ranked by the scores (>0.4), were included in the network (**Supplementary Table 3**)  Click here for additional data file

Genes (407): CA3, PTK2B, SCN1A, PTGER4, NR0B1, PYGM, GABRQ, GCK, TPO, NR1H4, NOS1, CPA1, AKR1C1, TRIM13, NR3C1, RPS6KA3, PFN1, CCKAR, GLO1, SMARCA5, ADCY5, RPL3, ADRA2A, AKR1D1, UQCRB, CES1, ATP6AP1, ATP1A1, AMY1A, CA4, PDE4B, FGB, CA14, LRP2, GABRG1, UQCR10, HSD17B1, ITGB2, CEL, MAT1A, SLC29A1, UQCRQ, CYTH2, EGF, P3H2, YWHAE, BCL2L1, MAN1B1, CDK6, RAB9A, ODC1, PGM1, CYP3A4, SERPIND1, COX8A, HSD3B1, MT-CYB, HBB, DAO, TACR1, HIF1AN, METAP1, SRC, PDE4A, BBOX1, COX7A1, ANKS6, ACTA1, GAPDHS, OGFOD2, AMY2A, PPARG, MME, FHIT, PRKAG2, NFKB2, PIK3CA, ALKBH3, ARF1, ABO, AR, METAP2, PGAM2, P3H3, COX5B, NT5E, DDX6, CTBP1, PTGIS, AKR1C3, SCYL1, TOP2A, CA9, PDE5A, KCNMA1, IMPDH2, MPO, GNMT, CTSL, FGA, AKR1C2, DRD3, PTGER3, SLC23A1, GBA1, PIM1, PLOD2, CA5A, CYP2C8, GLRA2, EGLN1, THBD, SMO, ACACB, SERAC1, BCS1L, DRD1, SYK, ANXA1, IFNB1, CFTR, PTGS1, MAPK1, SDHA, ATP5F1C, CYP2C9, CA1, P4HA1, DBH, SSTR2, ETFDH, ACYP2, ITGAL, PTGS2, PAH, ESRRA, M6PR, CYC1, GBE1, GABRB3, NUDT9, SLCO1B3, TUBA4A, CYP19A1, COX7B, DGUOK, APP, PPARD, PLK1, SDHD, CYP2B6, LCN2, DHFR, FGF4, EGLN2, CXCR1, ORM2, AP1B1, CASP3, NQO2, FKBP1A, ATP5F1B, MBL2, SDHC, TP53, GABRA5, IFNAR2, SDHB, LGALS7, MIF, TREM1, ATP6V1C1, COX7C, CYP1B1, ADRB1, HIBCH, CYP51A1, GSR, POMC, LARS1, BCL2, IARS1, SLC5A2, ALB, CA6, PPP1CC, ADRA2C, GABRE, GABRR1, MB, PRKAG1, CBS, PIK3CG, PRDX5, PTGIR, SIGLEC1, HS3ST3A1, APCS, SLCO2B1, NCOA1, CA7, PRKAB1, OPRD1, GGACT, RXRA, GABRA4, PDE4D, SERPINC1, ADRA1B, LGALS1, ANXA5, NFKBIA, GPBAR1, CASP1, COX5A, PVALB, CHD1, COX6B1, GLRA3, SULT2A1, CTSB, VDR, OPRL1, ATP5F1A, AMY2B, NCOA2, HBA1, GABRA2, ESR1, PTGER1, KCNH2, PIK3R1, HSD3B2, SLC12A1, COMT, P4HTM, SERPINA1, PAM, AMD1, GABRB2, ADRA2B, ADH1C, GLTP, SLC12A4, CYP1A1, MPL, DHRS4L2, POLK, SLC47A1, BDKRB2, SQLE, SSTR5, OGFOD1, SOAT1, POLG, SLC25A4, MT-CO2, CRYZ, MLNR, GABRA1, PHYH, FGG, HK1, NFKB1, TGM3, PDE4C, HMOX2, LGALS2, FGF2, RIDA, GABRP, HIF1A, ESR2, FECH, GABRD, PYGL, HDAC2, ADORA2A, HSD17B11, CLCN2, NOS2, TUBB, MT-CO1, ADRA1A, PRKCA, LEPR, ZMYND8, GABRG3, IKBKB, MTTP, CASP7, ANPEP, PRKAA2, SLCO1B1, ACE, PRKAB2, ALOX5, GNAS, SLC12A5, CTRB1, CSNK2A1, IMPDH1, PLAT, PLA2G2E, PRKACA, PLOD3, SERPINE1, PTGR1, ORM1, CERS2, FABP2, ACSL4, NQO1, MTOR, ALDH2, NCAN, OPRM1, PMM2, CHUK, F2, GPHN, RORA, UQCRC1, HGF, SLC12A2, EGLN3, PRKAA1, CA2, GABRA6, CDA, HSPA5, GABRB1, AS3MT, NCOA5, ADCY2, LTF, MAT2A, COX4I1, HCAR2, ACHE, TK2, RARG, HMOX1, RHO, COX6A2, ADRB2, EDNRA, LYZ, UGT3A1, ADORA1, DRD5, PRKCD, IFNAR1, PRKCB, TOP1, CDIPT, FABP6, NR3C2, HSD11B1, ATOX1, CCL5, P3H1, COX6C, P2RY12, FAM111A, HCK, ADRA1D, F10, CASK, POLB, QPRT, GRIK1, SKP1, OPRK1, UQCRC2, PTGER2, DRD2, HAO1, PGLYRP3, SOAT2, ADRB3, TOP2B, IL1B, PTGFR, DRD4, CD1D, RNASE1, LCT, FGF1, UQCRFS1, MT-CO3, GABRG2, PLOD1, UQCRH, SLC6A2, HCAR3, PRKAG3, GNPDA1, GABRA3, VKORC1, PLA2G1B, NNMT, B3GAT1, ESRRG, HMGCR, ABCB1, CA12
Column: Table_3.XLSX-Sheet1-Unnamed_4
Caption: nodes and 4,073 edges, ranked by the scores (>0.4), were included in the network (**Supplementary Table 3**)  Click here for additional data file

Genes (75): CMTR1, PLA2G1B, ATP6AP1, MAT2A, COX5A, HMOX2, IFNAR2, COX7B, MAT1A, SLC12A1, HMOX1, SLC12A4, POLG, ADORA1, COX7A1, NR3C1, PGM1, SCYL1, IARS1, DGUOK, NR1H4, CERS2, FABP6, CBS, BDKRB2, CASP3, COX6C, GNMT, CES1, MPL, AP1B1, CFTR, COX5B, ADH1C, IFNAR1, ANKS6, TACR1, AMD1, ANPEP, SERAC1, NT5E, CASP7, LARS1, COX6B1, ESRRG, COX6A2, GBE1, PMM2, COMT, SLCO2B1, SLCO1B1, FAM111A, SLC12A2, COX4I1, FECH, AS3MT, SSTR2, SSTR5, TPO, COX7C, ADORA2A, PDE5A, GPBAR1, MT-CO1, MT-CO3, TK2, BCS1L, SLC12A5, CASP1, LEPR, APP, COX8A, PDE4A, PDE4B, MT-CO2
Column: Table_2.XLSX-Sheet1-Table_S2
Caption: After eliminating redundant entries, 75 HP-related targets were acquired (**Supplementary Table 2**)  Click here for additional data file

Genes (373): BBOX1, NQO2, DBH, GNPDA1, GABRP, COX7B, POLB, PTGIS, ACYP2, CA4, CYP1B1, GABRA6, CYP1A1, CTSB, GABRB2, SDHD, PRKAG2, P2RY12, EDNRA, HAO1, PRKCD, ATP1A1, GPHN, ACACB, ACE, TP53, NUDT9, CDK6, PRKAB2, P3H1, PTGFR, P4HA1, NR3C1, IL1B, PTGER3, COX4I1, HDAC2, CA3, LGALS2, SYK, NR3C2, SMARCA5, VKORC1, POMC, DAO, GLTP, EGLN1, CD1D, ODC1, CRYZ, ADH1C, ADCY5, SKP1, GABRA4, HIF1AN, PTGR1, PTGER2, ADRA1B, CYC1, ALDH2, FGF2, HSD17B1, ALB, CYP51A1, GSR, ATP5F1B, BCL2L1, SOAT1, HSD17B11, NQO1, MT-CO2, SLC23A1, PRKAA1, GABRB1, OGFOD2, CHD1, ESR1, NCOA2, CSNK2A1, MME, ADRA1A, MPO, IMPDH2, KDM5D, SDHB, SQLE, GLT6D1, PRKAA2, CASK, ATP6V1C1, POLK, CA9, COMT, NCAN, COX6B1, PPP1CC, GCK, PPARD, GABRQ, KRTAP5-2, FGB, MIF, DHFR, UQCRB, ATP5F1C, SDHA, GGACT, PLK1, RORA, CCL5, S100P, CLCN2, FGA, AMY2B, NFKB2, KCNH2, BCL2, GABRG2, RPL3, PLA2G2E, METAP1, F10, NCOA5, FGG, TUBA4A, GABRD, HBA1, GNAS, HSPA5, NOS2, MAPK1, SOAT2, ADRA2C, FECH, SMO, ALKBH3, ATOX1, CYP2C9, MAN1B1, IFNB1, HMGCR, LCT, PHYH, AMY2A, MT-CO1, CA7, VDR, UQCRH, TOP2B, OPRK1, CTRB1, SERPINE1, CEL, METAP2, GABRA1, MTOR, HGF, DDX6, PGLYRP3, ADRB2, COX6A2, CFTR, ADRA1D, APCS, GABRG3, STK17B, PIK3R1, LCTL, ESRRG, MT-CYB, AMY1A, FKBP1A, SLC47A1, HBB, CYP3A4, ITGB2, HS3ST3A1, PDE4B, RTCB, GABRB3, CA12, PRKAB1, PGAM2, EGLN3, CYP2C8, ANXA1, ACSL4, SULT2A1, HCAR2, MB, PTGIR, ESR2, SLC29A1, PLOD3, FABP6, PTGER4, FGF4, SLC5A2, PLOD2, FHIT, ENOX2, SFTPD, RXRA, KRTAP5-3, ADRB1, ABO, PRKACA, ADRA2B, DRD5, ITGAL, EGF, COX5B, RAB9A, ALOX5, GABRE, SDHC, LGALS7, OPRL1, PRKCB, SLC25A4, GABRA5, COX7A1, ORM1, COX6C, HSD3B2, GRIK1, RPS6KA3, PLA2G1B, MTTP, QPRT, AKR1C3, SRC, SIGLEC1, ETFDH, COX5A, IMPDH1, PLOD1, PAM, PLAT, MT-CO3, PTK2B, OPRM1, CTSL, CPA1, PTGS2, NNMT, GABRA2, CA2, ADRA2A, PYGL, PIM1, SLCO1B3, ADCY2, PVALB, DHRS4L2, PFN1, RIDA, ALKBH2, GLRA3, PRKAG1, KCNMA1, PIK3CG, CA1, FABP2, HSD11B1, HCK, GAPDHS, CDA, LYZ, CES1, PPARG, TOP2A, UQCRQ, RNASE1, CA6, GLO1, CYP19A1, ABCB1, TUBB, DRD1, PRKAG3, YWHAE, CXCR1, IKBKB, PDE4C, TMLHE, ADRB3, NFKB1, MBL2, RARG, PRKCA, PTGS1, ACTA1, SERPIND1, DRD4, THBD, GABRA3, PDE4A, CHUK, TGM3, UQCRC1, LRP2, COX8A, HIF1A, UQCRFS1, CA5B, F2, CCKAR, HSD3B1, TRIM13, NFKBIA, OGFOD1, AKR1C2, SLCO1B1, PIK3CA, AR, CDIPT, ESRRA, M6PR, SERPINA1, UQCRC2, HK1, AKR1D1, CA14, ORM2, PAH, PDE4D, CA5A, OPRD1, AADACL2, ACHE, B3GAT1, NCOA1, ANXA5, UGT3A1, EGLN2, RHO, FGF1, COX7C, LCN2, SLC6A2, SERPINC1, DRD3, HMOX1, GABRG1, SCN1A, MLNR, UQCR10, CYP2B6, PTGER1, CYTH2, ATP5F1A, GBA1, GLRA2, NR0B1, NR1H4, TOP1, PYGM, HCAR3, DRD2, AKR1C1, P3H2, ARF1, P3H3, GABRR1, TREM1, LGALS1, CTBP1, P4HTM, HIBCH, PRDX5, LTF, NOS1
Column: Table_1.XLSX-Sheet1-Unnamed_7; Table_1.XLSX-Sheet1-Unnamed_9
Caption: use of MedChem Studio, 377 putative targets for PRA were obtained as listed in **Supplementary Table 1**  Click here for additional data file

Genes (8): UQCRC2, PRKAG1, PIK3R1, COX4I1, NFKB1, PRKAA1, SDHC, PIK3CA
Column: Table_6.XLSX-Sheet1-Table_S6_Molecular_docking_results
Caption: docked successfully with PRKAG1, PRKAA1, NFKB1, PIK3CA, PIK3R1, SDHC, and COX4I1, as listed in **Supplementary Table 6**  Click here for additional data file

Paper: PMC8481579
